Paper: PMC9950551
Source: Rummagene, which extracts columns of genes from supplementary tables. Genes are given as human symbols even where the study used another organism, and not in the table's order.

Column: Table_1.XLSX-5_C_pearson_s_corr_cohab-Pearson_s_correlation_analysis_of_5_C_PRV-3_exposed_cohabitants_based_on_all_time_points; Table_1.XLSX-5_C_p-val_pearson_s_corr_cohab-P-value_for_Pearson_s_correlation_analysis_of_5_C_PRV-3_exposed_cohabitants_based_on_all_time_points; Table_1.XLSX-5_C_pearson_s_corr_shed-Pearson_s_correlation_analysis_of_5_C_PRV-3_exposed_shedders_based_on_all_time_points; Table_1.XLSX-5_C_p-val_pearson_s_corr_shed-P-value_of_Pearson_s_correlation_analysis_of_5_C_PRV-3_exposed_shedders_based_on_all_time_points; Table_1.XLSX-12_C_pearson_s_corr_cohab-Pearson_s_correlation_analysis_of_12_C_PRV-3_exposed_cohabitants_based_on_all_time_points; and 7 more
Caption: both PRV-3 subgenotypes (PRV-3a and -3b) and an artificial control (PRV-3 gBlock, IDT, see **Supplementary Table S1**)  Click here for additional data file
Genes (16): CD4 CD8A CXCL10 GZMA IFI44 IFIT5 IFNG IL1B IRF1 IRF8 ISG15 MX1 RIGI RSAD2 TLR3 TNF
